Gene lists read by software from the paper's tables and supplementary files (Rummagene). Names were converted to human gene symbols, whatever the organism studied; row order is not kept.

Genes (18): ADCY9 ATF2 ATF4 CREB1 CREB3 CREB5 FKBP5 GABBR2 GNAI1 GRM1 HSPA8 ITPR1 ITPR3 JUN KCNJ6 MMP9 PIK3R1 PLCB1
Column: Data_Sheet_6.CSV--Unnamed_3
Caption: during the GV-to-MII transition (Figure 6C). The target genes controlled by these core lncRNAs (**Supplementary Table S8**)  Candidate core lncRNA-mRNA networks  Click here for additional data file

Genes (23): AQP1 CYBA EDAR GADD45G GCG GEM GNG8 GNGT2 GRIN3B HCST IGFBP5 LTK MAP3K10 MAP4K2 MAPK8IP2 OBSCN PEAR1 PIK3C2G RAPGEF3 RRAD STAC TSPO VEGFA
Column: Data_Sheet_4.CSV--gene_name
Caption: are all involved in reproductive processes. Among them, the cis-regulatory lncRNA–mRNA networks of estrogen (**Supplementary Table S6**)  Estrogen cis-gene pathway  Click here for additional data file

Genes (26): ADCY9 ARAP3 ATP2B1 CACNA1C CACNA1D CAMK2A CFTR CREB1 CREB3 CREB5 FSHR GABBR2 GNAI1 GRIA1 GRIN2A JUN LIPE NFKBIA NPY PDE3B PDE4D PIK3R1 RAPGEF4 RYR2 SOX9 SSTR1
Column: Data_Sheet_7.CSV--NAME
Caption: were 69 genes (which had annotated gene symbols) under its control (Figure 6E and **Supplementary Table S9**)  Target genes of MSTRG.17927  Click here for additional data file

Genes (76): ABCD2 ABHD15 ACVRL1 ANK1 AQP1 C17orf67 C3orf62 C7orf57 CCDC17 CCDC51 CCDC63 CD44 CFAP144 CFAP157 CHDH CIBAR2 CIMIP1 DENND2C DHRS7 DMPK DORIP1 EDAR EME2 EPHX1 FAM131C GBX1 GMIP GNG8 GPRC5D GRIN3B GSC HCST KCNJ14 KLC3 KLK15 KRT17 LRRC41 MAP3K10 MIOX MTMR11 MYPOP NAALADL1 NAPRT NIBAN2 NIPSNAP1 NOTCH4 NXN OBSCN OCIAD2 OTOR PADI1 PIK3C2G PLIN3 PLIN5 PNPLA3 POLL PYROXD2 REEP6 RING1 SAMD9 SCRG1 SCUBE2 SDC4 SH3BGRL SLC6A12 SLC6A6 SLIT1 SP5 TAS1R3 TEPSIN TEX38 TP73 TSSC4 TTYH1 VARS2 WDR38
Column: Table_2.XLSX-Sheet1-name
Caption: Furthermore, volcano plots demonstrated there were 2.941 DELs (Supplementary Table S1) and 6.549 DEGs (**Supplementary Table S2**)  Results of differential expression analysis of mRNAs  Click here for additional data file

Genes (146): ABCB6 ABCD2 ABHD15 ACBD4 ACSBG1 ACVRL1 ADGRG3 ADPRH AIFM2 AKR1E2 ANK1 ANKMY1 AP5Z1 AQP1 AQP8 ASB7 ASPHD1 ATG16L2 ATP7B C17orf67 C19orf81 C3orf62 C7orf57 CAPN5 CCDC17 CCDC183 CCDC51 CCDC63 CD44 CEP19 CFAP144 CFAP157 CHDH CIBAR2 CIMIP1 COQ10A COX6B2 CREG2 CTSH CUL7 DENND2C DHRS7 DMPK DORIP1 DUSP1 DXO EDAR EME2 EPHX1 ERICH6 FAM131C FAM186A FES FIZ1 GALNT16 GBX1 GJB5 GLYATL3 GLYCTK GMIP GNG8 GPRC5D GPRIN1 GRIN3B GSC GTPBP6 GUCD1 HBQ1 HCST IL1RAP INCA1 ITGBL1 KCNJ14 KCNQ4 KCNT1 KCTD15 KLC3 KLK15 KRT17 LITAF LRRC41 LTK MAP3K10 MEGF8 MIOX MTMR11 MYO1F MYPOP NAALADL1 NAPRT NIBAN2 NIPSNAP1 NOTCH4 NUDT18 NUGGC NXN OBSCN OCIAD2 OTOR PADI1 PEAR1 PIK3C2G PLIN3 PLIN5 PNPLA3 POLL POPDC2 PPARGC1B PYROXD2 RAPGEF3 RASAL3 RASGRP2 RDH13 REEP6 RING1 RNF187 RRAD SAMD9 SCRG1 SCUBE2 SDC4 SGK1 SH3BGRL SLC27A3 SLC4A3 SLC6A12 SLC6A6 SLIT1 SNTA1 SP5 SPATA45 ST6GALNAC5 TAS1R3 TBL3 TEPSIN TEX38 THEM5 TMEM139 TMOD4 TP73 TSSC4 TTC36 TTYH1 VARS2 WDR38 WDR5B
Column: Table_1.XLSX-Sheet1-name
Caption: dependent on the stage of development. Furthermore, volcano plots demonstrated there were 2.941 DELs (**Supplementary Table S1**)  Results of differential expression analysis of lncRNAs  Click here for additional data file

Genes (66): ABCD2 ABHD15 ACVRL1 ANK1 AQP1 CCDC17 CCDC51 CCDC63 CD44 CFAP157 CHDH CIBAR2 DENND2C DHRS7 DMPK EDAR EME2 EPHX1 FAM131C GBX1 GMIP GNG8 GPRC5D GRIN3B GSC HCST KCNJ14 KLC3 KLK15 KRT17 LRRC41 MAP3K10 MIOX MTMR11 MYPOP NAALADL1 NAPRT NIPSNAP1 NOTCH4 NXN OBSCN OCIAD2 OTOR PADI1 PIK3C2G PLIN3 PLIN5 PNPLA3 POLL PYROXD2 REEP6 RING1 SCRG1 SCUBE2 SDC4 SH3BGRL SLC6A12 SLC6A6 SLIT1 SP5 TAS1R3 TEPSIN TEX38 TSSC4 TTYH1 VARS2
Column: Table_1.XLSX-Sheet2-WDR38

Paper: PMC7461901
